Paper: PMC3965671
Gene lists read by software from the paper's tables and supplementary files (Rummagene). Names were converted to human gene symbols, whatever the organism studied; row order is not kept.

Column: v1.xml-Table_1-Gene_locus
Genes (38): ATG16L1 CARD9 CCR6 CDH1 ECM1 ERAP1 ERAP2 FLG ICOSLG IL10 IL10RA IL10RB IL12B IL18R1 IL18RAP IL1R1 IL1R2 IL23A IL23R IL27 IL2RA IL2RB IL33 IRGM JAK2 MUC1 NOD2 ORMDL3 PRDM1 PTPN2 PTPN22 REL SMAD3 STAT3 TNFSF11 TNFSF15 TSLP TYK2
